Paper: PMC6556557
Gene lists read by software from the paper's tables and supplementary files (Rummagene). Names were converted to human gene symbols, whatever the organism studied; row order is not kept.

Column: 00071-2019.nxml--Nearby_gene
Caption: discovery study conditioned to rs35705950 of MUC5B resulted in attenuation of all the signals (**table 3**)  Association results of 11p15.5 with or without conditioning on rs35705950MUC5ACMUC5BMUC5B/RP11-532E4.2CTD-2245O6.1BRSK2
Genes (6): BRSK2, CRHR1, KANSL1, MDGA2, MUC5AC, MUC5B
